Paper: PMC6396682
Source: Rummagene, which extracts columns of genes from supplementary tables. Genes are given as human symbols even where the study used another organism, and not in the table's order.

Column: v1.xml-Table_1-Gene
Genes (7): RBM8A, UPF2, RNPS1, UPF3B, SMG6, EIF4A3, UPF3A
